Paper: PMC12247468
Gene lists read by software from the paper's tables and supplementary files (Rummagene). Names were converted to human gene symbols, whatever the organism studied; row order is not kept.

Column: 12863_2025_1337_MOESM6_ESM.xlsx-Table_S5-Unnamed_5
Genes (121): TRAPPC9, PIGG, CPNE7, PELI1, MRAS, PCBD2, SHROOM3, STBD1, THSD4, FBXO45, ZDHHC7, AFTPH, GNPTAB, ZNF19, TXNDC15, USP10, FOXL2, SEPTIN11, SAE1, RASA2, NT5DC1, FRK, SLC8A2, FAIM, MYL5, SAMD12, AP3B2, CGAS, NFIA, ZNF618, HDAC9, ZDHHC19, NKPD1, LRRTM4, FKBP15, ATP5ME, BLOC1S3, VPS35, LYRM7, SPTBN1, ZNF23, PLD5, SLC31A1, SVEP1, COTL1, SLC51A, CD109, TXNDC8, KIAA0513, CPEB1, ORC6, SLC49A3, PDE8A, NR2E3, LRP6, NRROS, UGP2, TAT, ANKRD11, MYLK3, MEIS1, ESYT3, PPP1R37, HADH, CDC42BPA, PIK3CB, ROR1, INAFM1, MYO9A, MUSK, SPAG9, RNF183, IGF1, SPG7, DRAM1, BBC3, BLK, DDX46, GSE1, GRIK1, PLXND1, CDC42SE2, RPL13, PDE6B, KCNQ5, TMCC1, CMTR2, TRAPPC6A, SORCS3, LRRC49, LEF1, SCARB2, SERTAD2, MYBPC1, ACACA, USP34, BORCS5, KLHL36, WDPCP, CCDC158, ADGRV1, TBCK, WDR31, ZFPM2, HOMER2, PCYT1A, SLC17A5, MANSC1, SENP8, COL12A1, CCNG2, RAPGEF6, CEP70, SLC1A4, CHPT1, MDH1, PHLPP2, MARVELD3, FSD2, CCDC9, FAM47E

Column: 12863_2025_1337_MOESM6_ESM.xlsx-Table_S6-Unnamed_5
Genes (78): TCEANC2, ACOT11, GDF7, CPNE4, TNNI3K, PSMG1, ALOX5AP, PTEN, CRYZ, GSDME, BFSP2, RPL38, SSBP3, TYW3, OSBPL3, BTBD17, LDAH, NPY, FRMD6, RNLS, PIRT, FRY, KHDRBS3, CD300A, NEK11, TMEM59, ACP3, IFT25, MRPL3, TOX3, RFC3, NRXN3, CCDC178, STARD13, ZAR1L, LHX8, HS1BP3, ASXL3, CDRT4, N4BP2L1, HDAC9, SDK1, DIO1, LRRC42, ABCG2, USP46, TTC22, DNAJC13, SCFD2, ATP2C1, NOL4, SPRY4, TTYH2, BRWD1, ABLIM3, CD300LB, LDLRAD1, NDC1, PDS5B, SNX13, FIP1L1, PAPSS2, GPR142, GLIS1, KL, CARD11, PARS2, GNG2, DNAI2, ERICH3, TMEM108, UBE2E3, CBLN4, DPP10, N4BP2L2, DMRTB1, YIPF1, SMAD6

Column: 12863_2025_1337_MOESM6_ESM.xlsx-Table_S10-Unnamed_5
Genes (136): BLOC1S3, HECW1, H3-5, CGAS, MARVELD3, ITM2C, ANTXR1, CPNE7, CAPZA2, TSPO2, GLIS1, APRT, CETN1, ABTB2, TES, TAAR2, CAPNS2, ABITRAM, MRPL32, NUDT21, FKRP, MARK4, CAV2, CTNNAL1, PPP1R37, GRAMD1C, LIN9, AHCTF1, GPR55, DMRTB1, PLPP2, MMP2, MET, ZC3H18, LPAR1, PIEZO1, TRAPPC2L, RPL13, CADM1, LPCAT2, EFR3B, PKD1L3, APOBEC2, TAT, MUSK, ORC6, CMTR2, STRN4, TCF12, STX7, PHLPP2, ZDHHC23, ZFPM1, THAP10, RNF19A, CBFA2T3, NKPD1, GALNS, RGS7, EPB41L4B, HS3ST5, HDAC9, UNC5CL, MBNL2, SLBP, PYCR2, PABPN1L, COQ8A, OGFOD1, CCDC191, SPG7, DHODH, LEF1, SLC7A5, ELP1, STEAP1, MYLK3, TFEC, GNAO1, EXOC3L2, ITFG1, MEF2A, PSMA2, GLI3, STK24, ENPP3, VPS13B, TRAPPC6A, POLR3B, OSR1, ST6GAL2, FOXP4, LYSMD4, OARD1, ANKRD11, SPMAP2, LRRC49, RFX4, PALM2AKAP2, AP1G1, TMEM245, ACBD3, ZNF19, ZNF23, AMFR, SCCPDH, GRHL2, CDT1, TXNDC8, PRKD2, NCALD, PSEN2, CAV1, SVEP1, DRD3, NETO2, TMEM129, IRX6, TTC23, ITPKB, ST7, PARP1, CDC42BPA, SLC17A5, VPS35, FRRS1L, SCHIP1, SLC6A2, TAAR1, MIB1, BBS2, SLC1A5, LRRC28, FARP1, GRID1, MIER2

Column: 12863_2025_1337_MOESM6_ESM.xlsx-Table_S11-Unnamed_5
Genes (123): MDH2, TENT5A, NEDD4, GSTA2, PHB1, N4BP2L2, KCNJ12, JAK2, GSTA1, ASXL3, SND1, BTD, DNAL1, PLEKHA3, PJVK, ACOT2, MIB1, FKBP7, PNMA1, SRRM3, ORC5, GRIFIN, CARD11, RIOX1, EPHA7, AZIN2, CCL26, LFNG, COQ6, SCFD2, KCTD4, PSEN1, PHC2, CETN1, NIN, CCL25, DIS3L2, CPNE4, ZAR1L, VOPP1, ASCC3, LHFPL3, NDFIP2, COL6A5, SNX8, ALX4, GSTA5, HSPH1, RFC3, BRAT1, AK2, ENTPD5, TTYH3, FAM161B, IBTK, CCDC141, AMOTL1, BATF, ALKBH3, YWHAG, CILK1, GTF2F2, STARD13, GSTA3, FBN3, MANBA, SSC4D, POR, RFX7, NGFR, ROCK1, JDP2, MIDEAS, CHST12, ARHGAP22, HEATR4, EFHC1, LANCL2, ACCS, N4BP2L1, PRTG, SMAD6, TMEM14A, ZNF410, SH3BP5, KL, A3GALT2, CERS4, HACL1, IQCE, ZNF362, TSPAN18, MACF1, MAD1L1, PDS5B, COLEC12, ACCSL, SLC36A3, GNA12, FBXL13, TTN, GM2A, AMZ1, NBEA, GSTA4, PAPLN, EGFR, FOCAD, NUDT1, CAPN7, HSD17B12, NUMB, KCND3, CCL24, RAP1A, EXT2, METTL6, CDH2, TRIM62, USP14, CLUL1, FRY, ZP3

Column: 12863_2025_1337_MOESM6_ESM.xlsx-Table_S14-Unnamed_5; 12863_2025_1337_MOESM6_ESM.xlsx-Table_S14-Unnamed_11
Genes (26): CGAS, PHLPP2, RPL13, CPNE7, TRAPPC6A, LRRC49, CDC42BPA, ANKRD11, LEF1, SVEP1, MYLK3, BLOC1S3, MUSK, HDAC9, ZNF23, MARVELD3, VPS35, PPP1R37, NKPD1, TXNDC8, TAT, SLC17A5, ZNF19, CMTR2, ORC6, SPG7

Column: 12863_2025_1337_MOESM6_ESM.xlsx-Table_S15-Unnamed_5; 12863_2025_1337_MOESM6_ESM.xlsx-Table_S15-Unnamed_11
Genes (13): N4BP2L1, PDS5B, SCFD2, N4BP2L2, FRY, KL, ASXL3, SMAD6, CPNE4, ZAR1L, CARD11, STARD13, RFC3
